Paper: PMC8323149
Source: Rummagene, which extracts columns of genes from supplementary tables. Genes are given as human symbols even where the study used another organism, and not in the table's order.

Column: sfaa252_supplementary_data.docx-0-Unnamed_0; sfaa252_supplementary_data.docx-1-Unnamed_0; sfaa252_supplementary_data.docx-2-Unnamed_0
Caption: were divided by decile and the ranges between minimum and maximum are described in **Supplementary data, Table S1**  Click here for additional data file
Genes (6): ACKR2, UBA7, MAB21L3, DIO2, CENPX, DIO3
